Source: Rummagene, which extracts columns of genes from supplementary tables. Genes are given as human symbols even where the study used another organism, and not in the table's order.

Genes (10): ADCYAP1 DPP4 GCG GIP GLP2R GNAS GNB1 NPPA POMC VIP
Column: cimb-47-01007.nxml-Table_1-Protein_Symbol

Paper: PMC12732264
